Paper: PMC5990398 (part 1 of 3)
Gene lists read by software from the paper's tables and supplementary files (Rummagene). Names were converted to human gene symbols, whatever the organism studied; row order is not kept.

Column: aging-10-101452-s002.xlsx-S3_pathway_miRNA_gene_interact-Unnamed_5
Caption: these, we designed a customized (final) qPCR panel with 375 miRNAs and spike in-controls (**Supplementary List S1**)
Genes (584): ABHD17C, ABT1, ACAD8, ACER2, ACOT9, ACTA1, ACTB, ACVR1B, ADH5, ADIPOR2, ADSL, AGO1, AGO2, AGO4, AHCYL2, AHR, AIDA, AK4, AKAP17A, AKAP8, ALDH7A1, AMD1, AMMECR1, AMPD2, ANGEL2, ANKRD17, ANKRD46, ANO6, AOC2, AP1S1, APP, AREL1, ARID3A, ARID3B, ARIH1, ARL6IP6, ARL8B, ARRDC3, ASCC3, ASPM, ASPNAT, ATG12, ATG4C, ATG9A, ATP2A2, ATP2B1, ATP6V1B2, ATP6V1F, ATP6V1G1, ATXN2, ATXN2L, ATXN7L3, ATXN7L3B, AURKB, B4GALNT3, BACH1, BAZ1B, BAZ2A, BCAT1, BCL2, BCL2L11, BCOR, BEND4, BIRC6, BMPR1B, BNIP3L, BPTF, BRD10, BRI3BP, BSDC1, BTBD1, BUD13, BZW1, C19orf47, C19orf53, C1GALT1, C1RL, C1orf21, C1orf210, C2CD4A, CALU, CAMK2D, CAND2, CARHSP1, CASP3, CASP8, CASP9, CBX5, CCNB2, CCND1, CCND2, CCNG1, CCNT2, CCR7, CD276, CD2AP, CD55, CD59, CDC25B, CDC34, CDC7, CDK6, CDKAL1, CDKN1A, CDV3, CELF1, CEP120, CEP135, CEP170B, CFL2, CHTOP, CLDN12, CLPB, CNBP, CNOT9, CNTRL, COIL, COL8A1, COLEC12, COPZ1, COX14, COX6B1, CPA4, CRY2, CRYBG3, CS, CSNK2A1, CTDP1, CTPS1, CYP2R1, DDX18, DEGS1, DENND11, DHX57, DHX9, DIABLO, DICER1, DIS3L2, DISC1, DNA2, DNAH9, DNAJC28, DNAJC6, DNAL1, DPH5, DSC3, DTX3L, DUSP1, DVL3, DYNC2H1, E2F1, E2F2, E2F6, ECHDC1, EDEM3, EDN1, EEF2, EFHD2, EGFR, EGR3, EIF3C, EIF4A3, EIF4G2, EMILIN2, EPHA4, ERN1, ESPL1, EWSR1, EXPH5, EZH2, F2R, FAM13C, FAM171A2, FAM222B, FAM43A, FARSA, FBXL20, FBXW2, FERRY3, FIGN, FKBP8, FMNL3, FMO4, FNDC3A, FNIP1, FOXA1, FOXJ3, FPR1, FXN, FZD9, G2E3, GABPB1, GADD45GIP1, GBF1, GCN1, GGA3, GGPS1, GLO1, GLUL, GNG5, GOLGA4, GORASP2, GP5, GPM6B, GPN1, GRPEL2, GTF2I, GTF3C1, GTF3C5, H1-0, H1-3, H2BC12, H2BC18, H2BC21, H2BC5, H4C4, HAND1, HAS2, HASPIN, HDAC5, HERPUD1, HMGA1, HMGA2, HMGN2, HNRNPDL, HNRNPUL1, HOXA6, HOXB4, HOXC4, HRAS, HSF2, HUWE1, IARS1, ICOSLG, IFNLR1, IFT56, IGDCC4, IGF1R, IGF2, IGF2BP1, IGF2BP3, IKZF3, IL6, ILKAP, INTS12, INTS7, IPO7, IPO9, ITGA3, ITGB3, ITM2B, IVD, JAZF1, JPH4, KCTD1, KCTD21, KDM6B, KIAA0930, KIAA1328, KIF27, KLHDC8B, KMT2D, KPNA5, KPNA6, KRAS, KREMEN1, KRTAP19-1, LARP1, LEFTY1, LHFPL2, LILRB4, LIMD2, LIN28A, LIX1L, LMNA, LRIG3, LRRC20, LRRC37A2, LRRC42, LTA4H, LYN, MAP2K7, MAP3K1, MAPK11, MAPK6, MBD2, MCF2L2, MCM3AP, MDM4, MED13L, MEIS1, MEPCE, METTL6, MFSD8, MIB1, MIEF1, MLLT10, MPL, MRPL12, MRPL15, MRPS2, MRS2, MSI2, MTFR1L, MTHFD1, MTUS1, MTX3, MXD1, MYC, MYO9A, NAA20, NAA30, NAA35, NAP1L1, NCBP1, NCKIPSD, NCOA3, NDUFAF3, NDUFAF7, NDUFS2, NEFM, NEU3, NF2, NFATC2IP, NFKB1, NHLRC2, NHLRC3, NID2, NIPBL, NKAPD1, NKIRAS2, NME4, NOA1, NOLC1, NOM1, NPC1, NPTX1, NR1I2, NR6A1, NRAS, NSD1, NUCB2, NUDT4, NUDT5, NUP155, NUP58, ONECUT2, OPA3, OPRL1, ORAI2, OTULIN, OTULINL, PAFAH2, PAK1, PALD1, PAQR5, PARP16, PAXBP1, PCGF3, PCIF1, PDE12, PDE4DIP, PDP2, PDZD8, PEG10, PEX11B, PEX14, PGM2L1, PGRMC1, PHACTR4, PHF6, PHTF2, PIGN, PIK3R1, PLAGL2, PLCG2, PLEKHA3, PLEKHO1, PLOD1, PLXND1, PM20D2, PMAIP1, PMPCA, PNRC1, POFUT3, POLR2D, POLR3D, POU3F2, PPP1R15B, PPP2R2A, PRDM1, PREB, PRIM2, PRORP, PRSS22, PSMA2, PTGES2, PTP4A1, QDPR, QKI, RAB11FIP4, RAB13, RAB19, RAB40C, RABL2A, RABL2B, RAD18, RAD21, RANBP2, RAVER1, RAVER2, RBFOX2, RBM12B, RBM6, RBMXL1, RDX, REPS1, RFC2, RHD, RIMOC1, RIOK3, RNF144B, RNF44, RNFT1, RPL30, RPL35A, RPL4, RPL9, RPS10, RPS13, RPS15A, RPS24, RPS3A, RPS4X, RPSA, RRAD, RRM1, RRM2, RWDD1, S100PBP, SACK1G, SALL3, SAMD4B, SAMTOR, SAR1A, SDR42E1, SEL1L3, SEMA4C, SESN1, SESN2, SETD7, SF3A1, SFSWAP, SHMT2, SIK1, SKA3, SLC10A7, SLC11A2, SLC12A7, SLC16A9, SLC19A3, SLC20A1, SLC35A4, SLC35C1, SLC35D4, SLC38A7, SLC5A6, SMARCAD1, SMC1A, SMCR8, SMG7, SMPDL3B, SNRPC, SNX17, SNX2, SNX6, SOCS1, SOD2, SP1, SPATS2, SPTBN1, SRSF2, STAT2, STK4, STRN, SUMO1, SUOX, SURF4, SYNJ2BP, SYNPR, SYVN1, TAB2, TAF5, TAF5L, TAF9B, TARS1, TBC1D19, TCERG1, TGFBR3, TGOLN2, THBS1, THEM6, THYN1, TMED5, TMED7, TMEM165, TMEM39A, TMEM64, TMTC3, TMX2, TNFRSF10B, TNFSF9, TRAF7, TRIM5, TRIM71, TRIO, TRMO, TRRAP, TSC22D2, TSLIG1, TSPAN3, TTC22, TUBB2A, TUSC2, TXLNA, TXLNG, UBA6, UBAP2, UBAP2L, UBE2Q1, UBE3C, UBOX5, UBXN2B, UHRF1, UHRF2, UNK, UPP2, USP14, USP38, UTP4, VAV2, VCF1, VCL, VDR, VGLL4, WASL, WDR46, WDR6, WIPI2, WWP2, YAE1, YOD1, YWHAZ, ZBTB37, ZBTB5, ZC3H18, ZC3HAV1L, ZCCHC3, ZCCHC9, ZFAND4, ZFP36L1, ZMYM3, ZNF200, ZNF260, ZNF264, ZNF28, ZNF417, ZNF443, ZNF460, ZNF555, ZNF556, ZNF566, ZNF578, ZNF584, ZNF587, ZNF609, ZNF611, ZNF629, ZNF644, ZNF746, ZNF774, ZNF780A, ZNF799, ZNF8

Column: aging-10-101452-s002.xlsx-S3_pathway_miRNA_gene_interact-Unnamed_8
Caption: these, we designed a customized (final) qPCR panel with 375 miRNAs and spike in-controls (**Supplementary List S1**)
Genes (241): ABLIM1, ACSL3, ACTB, ACTR1B, AGPAT3, AKT1, ALDH9A1, ALG3, ANAPC1, ANAPC11, AP3M1, APBA3, APEX1, ARPP19, ATAT1, ATM, ATP1A2, ATP1B3, ATP2A2, ATP5F1A, ATP5MG, BAZ1B, BCL10, BECN1, BMPR2, C21orf91, CAMKK2, CAPNS1, CBX3, CCN1, CCNG1, CCNYL1, CCZ1B, CDC50A, CDC73, COL4A1, COX5A, CREBBP, CTC1, CTDSPL, CTDSPL2, CUL1, CUL2, CUL5, DAZAP2, DCAF6, DCBLD1, DDAH1, DDX21, DEAF1, DNMT1, DOLK, DPY19L4, EDEM1, EEF1A1, EGR2, EIF5A, EIF5AL1, ESR1, EWSR1, FAM221A, FARSB, FBXL15, FGFR3, FKBP5, FLT1, FOXN2, FOXP1, FXN, GDE1, GFOD1, GNA13, GNG5, GOSR1, GRB2, GRHL1, GTF2H1, GTPBP1, H2AC18, H2AZ2, H3-3A, H4C15, H4C3, HACD3, HMGB1, HMGN1, HOXA1, HS3ST2, HSPA14, IARS1, ID1, IGF1R, IGF2, INSIG1, ITM2B, JPH1, KANK1, KATNBL1, KBTBD8, KDELR2, KLHL15, KPNA2, LDHB, LIN28B, LIX1L, LRRC41, MACROH2A1, MAFG, MAP4, MAP7D1, MAPK1IP1L, MAPK6, MBIP, MED12, MITD1, MKLN1, MMP13, MORF4L2, MRPS33, MTARC1, MTCL2, MTO1, MTOR, N4BP2, NCOR2, NDE1, NDUFA2, NDUFA9, NDUFC2, NFIA, NIP7, NLRP3, NOP2, NSF, NTAN1, NUDCD2, ODC1, ORC2, ORC5, ORMDL1, OXA1L, OXCT1, PAFAH1B1, PANK3, PAPSS1, PATZ1, PCBP1, PCBP2, PFN2, PIKFYVE, PLK1, PNRC1, PPP1CB, PRDX1, PRELID3B, PRRC2C, PSMA2, PSMA5, PSMG2, PTP4A1, PTPN9, QKI, QSER1, RAB33B, RAB5C, RAD51C, RAP1B, RAP2C, RARS1, RB1, RCN2, RHPN2, RIOK2, RLIM, RPL10, RPL10A, RPL14, RPL15, RPL19, RPL21, RPL26, RPL31, RPL36A, RPL39L, RPL5, RPL7, RPL7A, RPL7L1, RPLP1, RPS15, RPS15A, RPS27, RPS8, RRM2, S100A10, SAP30L, SAT1, SEPSECS, SEPTIN10, SERBP1, SET, SF3B3, SGTB, SLC17A8, SMAD7, SMARCA5, SMCHD1, SMG1, SMPDL3B, SNRNP27, SNX4, SRD5A3, SREK1IP1, TAPBP, TCP1, TERF2IP, TEX264, THAP2, TM9SF3, TMED4, TSC22D1, UBA2, UBB, UBE2E3, UBN2, UBQLN1, UBXN2B, UNC50, USP1, UTP4, VCP, VPS45, WDR4, WTIP, XRCC5, XRCC6, YBX3, YTHDC1, YWHAE, ZNF215, ZNF511

Column: aging-10-101452-s002.xlsx-S3_pathway_miRNA_gene_interact-Unnamed_11
Caption: these, we designed a customized (final) qPCR panel with 375 miRNAs and spike in-controls (**Supplementary List S1**)
Genes (390): ABCC1, ABCC4, ABL1, ABTB1, ACLY, ACSS1, ACTMAP, ADM, ADRM1, AFG2A, AHRR, AIRIM, AKAP19, AKT1, ANAPC16, ANKRD33B, ARF3, ARID3A, ARID3B, ARIH2, ASB16, ATP5F1B, ATXN1, AURKB, B4GALT3, BACE2, BACH1, BAK1, BBC3, BCKDK, BCL2, BCL2L13, BCL2L2, BCL3, BCOR, BMF, BMPR1B, BTBD3, BTG2, C1D, C2orf15, CARHSP1, CASC3, CBFB, CCDC124, CCNE1, CCNJ, CD244, CD320, CDH5, CDKN2A, CDRT4, CEBPA, CEBPG, CEMIP2, CENPP, CEP170, CGN, CHMP3, CHPF2, CLDN12, CMTM4, CNGB1, CNOT12, COX7C, CREBBP, CRTC1, CSNK2A1, CSRNP2, CTDSP1, CYP24A1, DDX50, DELE1, DGAT1, DHX33, DHX38, DHX57, DUSP6, DYNC2H1, DYRK2, E2F2, E2F3, E2F7, EDEM1, EEF1A1, EHD1, EHMT1, EIF1AD, EIF4E, EIF4EBP1, EIF5, EIF5A2, EMC1, EMD, ENPEP, EPHA7, EPO, EPOR, ERBB2, ERBB3, ESRP2, ETF1, ETS1, EXOC7, EXTL3, FAM174B, FAM199X, FAM91A1, FAT1, FBN1, FBXL20, FBXO38, FGFR2, FMNL3, FRAT2, FUS, FXR1, FZD4, GABRB3, GALNT18, GANAB, GJB7, GLI1, GOLGA1, GOLGA8A, GOLGA8B, GPAT4, GPRIN1, GRIN2A, GRINA, GSS, H2BC18, HACL2, HBS1L, HDGF, HID1, HK2, HMGA1, HMGA2, HMGCLL1, HMGN1, HNRNPK, HOXA13, HOXD1, HRH4, HSPA1B, HSPBP1, HSPD1, HUWE1, ICAM2, IFRD2, IGF2, IKZF2, IKZF3, IKZF4, IL6R, IP6K1, IPPK, IRF4, IRS4, KCNS3, KHSRP, KIF24, KLF13, KMT2D, KPNB1, KRT7, KRTAP5-9, LACTB, LBX2, LIF, LIN28A, LIN28B, LINS1, LIPA, LONRF2, LSM14B, LSM4, LSS, LTA4H, LTV1, LUC7L3, LYPLA2, MAN1B1, MAP3K2, MAPK14, MATR3, MCL1, MED1, MEGF9, MEPCE, MFHAS1, MKNK2, MMAB, MMP13, MON1B, MRTO4, MTF1, MTMR12, MTMR3, MTMR4, MTNAP1, MTRF1L, MUC1, MXD1, MYEF2, MYO19, NBPF11, NCOR2, NDC1, NDOR1, NEBL, NEGR1, NES, NHERF2, NKIRAS2, NME2, NNT, NPM1, NPTN, NRARP, NRDC, NSUN2, NTRK3, NUP205, NUP37, NUP93, OPRL1, PABPC1, PABPC4, PALM2AKAP2, PAM, PANK1, PARP1, PCBP2, PCDHGB2, PCTP, PDS5A, PDZD11, PFKM, PIAS3, PIGF, PIK3CD, PIP4K2C, PKM, PLA2G4F, PLEKHA8, PLEKHG5, PLXDC1, PLXND1, PMAIP1, PPAT, PPM1H, PPP1CA, PPP1R37, PPP2CA, PRDM1, PRDX2, PRKAG1, PRKRA, PRMT2IP, PSAT1, PSMB1, PTBP1, PTGES, PTGS1, PTOV1, QSOX2, R3HDM2, RAB4A, RAF1, RANBP2, RASAL2, RASGRP1, REST, RFWD3, RGS19, RHOV, RIMS4, RMND5A, RNASEH2A, RNF144A, RNH1, RPL29, RPL3, RPL35A, RPLP0, RPS12, RPS28, RPS3A, RPS6KA1, RPS7, RRP7A, RYBP, S100A8, SAMD10, SCARB2, SCNN1A, SDHB, SEC14L3, SEC24A, SEL1L, SEMA4C, SGPL1, SH3BP5L, SHMT1, SIK2, SINHCAF, SIRT7, SIX1, SLC16A4, SLC19A1, SLC25A1, SLC35A4, SLC35G1, SLC67A2, SLC7A1, SLC7A6, SMAD4, SMARCD2, SMC2, SMC6, SMIM8, SMO, SMYD5, SNRPB, SORT1, SPEN, SPRTN, SRRM2, SSR3, STARD13, STARD8, STAT3, STC2, STOX2, STRN3, SUGP2, SUPT6H, TAF15, TARDBP, TASOR, TBC1D1, TDG, TEF, TET2, THAP3, THRAP3, THUMPD1, THUMPD3, TIMM10, TIMM23, TLCD5, TMEM101, TMEM59, TMEM9, TNFAIP3, TNFRSF10B, TNRC6B, TOR2A, TP53, TP53INP1, TRIM71, UBA6, UBAP2L, UBR7, ULK3, UNG, UNKL, USP8, VCL, VDAC1, VDR, VPS4B, VPS51, WDR11, WNK1, XIAP, YOD1, ZDHHC5, ZFYVE1, ZMYND11, ZNF177, ZNF212, ZNF385A, ZNF395, ZNF483, ZNF592, ZNF875, ZSWIM6

Column: aging-10-101452-s002.xlsx-S3_pathway_miRNA_gene_interact-Unnamed_14
Caption: these, we designed a customized (final) qPCR panel with 375 miRNAs and spike in-controls (**Supplementary List S1**)
Genes (47): ACVR2B, ADAM9, ADM, AKT2, BCL2, CCNE2, CRK, CRKL, CXCL12, CXCR4, DNMT1, E2F1, EGFL7, FOXO3, GRIN2B, HOXA9, IGFBP2, IRS1, KCNJ1, KRAS, LRP6, MERTK, MMP7, NFKBIA, PGR, PIK3CG, PIK3R2, PITPNC1, PLK2, PTPN7, RBMX, RGS3, RHOU, SIRT1, SLC39A6, SLC41A2, SLC45A3, SLC7A5, SOX2, SPRED1, TCF4, TEK, TOM1, TWF1, TWF2, VCAM1, VEGFA

Column: aging-10-101452-s002.xlsx-S3_pathway_miRNA_gene_interact-Unnamed_17
Caption: these, we designed a customized (final) qPCR panel with 375 miRNAs and spike in-controls (**Supplementary List S1**)
Genes (373): ABCC9, ABCG2, ACACA, ACBD3, ACBD5, ACSL1, ACSL4, ADPRHL1, AFF1, AFF4, AGBL2, AGTR2, AK4, AKIRIN2, AKR1B10, AKT1S1, ALAD, APC, ARF4, ARHGAP12, ARK2N, ARL10, ARL14EP, ARL15, ARL5B, ARL6IP6, ATF5, ATG16L1, ATG9A, ATP2A2, ATP2B1, ATXN3, BACH1, BAK1, BCLAF1, BMAL1, BMP8A, BOD1, BRMS1L, BTBD7, BTG2, C11orf16, C2, C4BPB, C5orf24, C9orf72, CA5B, CALCOCO2, CALM1, CBY1, CCDC6, CCN1, CCNG1, CCNJ, CCNT2, CDC14B, CDC6, CDCA4, CDKN1B, CEP192, CHRNA6, CLDN12, CLEC4D, CLIC4, CLOCK, CLTA, CNIH4, CNN3, COPA, COPG1, CPEB2, CPS1, CREB3L2, CRH, CSNK1G3, CSRP2, CTNNB1, CUL5, DAG1, DCAF12, DCTN4, DDX17, DEPDC1, DIP2A, DNAJB4, DNAJB6, DOCK10, DPY19L4, DTD1, DYRK3, ECT2, EDEM3, EEF2K, EGR2, EIF5, ELL2, EML4, ENAH, ENTPD1, ENTR1, EPM2AIP1, ESR1, ETNK2, EVI2B, FAM177A1, FAM209A, FAM222B, FBXO3, FICD, FLVCR1, FNDC3A, FRS2, FYCO1, FYRD1, FZD7, GFI1, GINS2, GLCE, GNAQ, GNAS, GNB2, GOLGA1, GOLGA5, GOLT1B, GPC4, GPD1L, H3-5, H4C4, HECTD1, HGS, HMGA1, HMGA2, HMGB1, HOXA10, HOXA13, HOXA7, HOXA9, HSBP1, HSD17B12, HSD17B4, HSFY2, HSPA1B, IFNAR2, IFT38, IFTAP, IL1A, IL6, IL6ST, INCENP, INPP5A, INPP5F, INSIG2, INTS7, IP6K1, IPMK, IRAK1, IRF1, IRF2BP1, ITGAV, KAT2B, KAT7, KBTBD2, KCND3, KCTD12, KIAA0232, KIAA1191, KIF5A, KIF5B, KLHL15, KMT2A, KRTAP4-5, LAMC1, LCOR, LGR5, LOX, LPP, LRRC32, LRRC59, LYRM4, MALT1, MAN1A2, MANBAL, MARCKS, MBD6, MCFD2, MEF2D, MESP2, MFSD8, MGLL, MKLN1, MMD, MMGT1, MON1B, MORF4L1, MORF4L2, MPLKIP, MRFAP1, MRGPRX1, MROH7, MSANTD4, MTCH1, MTFR1, MTMR9, MTUS1, NAP1L2, NBPF3, NCK2, NCKAP1, NEFH, NFATC2IP, NR2C1, NR2F6, NSD2, NSFL1C, NUDT8, OSBP, OTUD4, PANK3, PARP2, PCDHB14, PCDHGA10, PCDHGA2, PCMTD2, PDSS2, PEX26, PHAF1, PHF12, PIK3CG, PITPNC1, PNO1, POLI, PPFIA1, PPIL4, PPP1R14C, PPP1R15B, PPP1R2, PPP2R2C, PROM1, PRPF38B, PSMB5, PSMD11, PSMD12, PSME4, PSTK, PTPN23, PTPRJ, PUM1, RAB2A, RAB30, RAB39A, RAC1, RAD51, RBM27, RGL2, RGS5, RICTOR, RIPOR1, RNF170, RNF20, RNF38, RO60, ROCK2, RPE, RPS19, RRM2B, RTL8A, RTL8C, SCAMP1, SCD, SECISBP2, SERPINA4, SERPINH1, SGMS1, SH2D1A, SIGLEC10, SIK1, SIK2, SKP2, SLC17A5, SLC25A13, SLC30A6, SLC35E1, SLC35F5, SLC35F6, SLC37A3, SLC39A9, SLC7A11, SLC7A9, SMG1, SNTN, SOCS5, SPMIP4, SPPL2A, SPPL3, SRRD, SS18, STAM, STRBP, STRN3, STX2, STX6, SUCO, SYPL1, SYT4, TAB2, TAOK1, TAS2R7, TASOR2, TBC1D13, TBX4, TENT4A, TET3, TFG, TGFBR1, TIFA, TIPARP, TLCD5, TMED4, TMED7, TMEM101, TMEM209, TMEM245, TMEM59, TMTC3, TNIP3, TNKS, TNPO1, TNRC18, TOR1AIP2, TPSG1, TRIM36, TRIM37, TSEN34, TSLIG3A, TSPAN6, TSPYL1, TUBAL3, TWF1, TWSG1, U2SURP, UBE2W, UCK2, UGT2B17, USP37, USP6NL, VAPB, VPS52, VSIG1, WASL, WHAMM, WIZ, XIAP, YES1, YOD1, YWHAE, YWHAH, ZCCHC14, ZFP36L2, ZFPM1, ZFX, ZMYND8, ZNF217, ZNF236, ZNF24, ZNF264, ZNF460, ZNF473, ZNF529, ZNF608, ZNF676, ZNF678, ZNF682, ZNF701

Column: aging-10-101452-s002.xlsx-S3_pathway_miRNA_gene_interact-Unnamed_20
Caption: these, we designed a customized (final) qPCR panel with 375 miRNAs and spike in-controls (**Supplementary List S1**)
Genes (155): ABAT, ACOT9, ADAMTS4, ADH5, AKT1, ANKRD9, BBC3, BCL2, BRAF, BTF3L4, C1orf50, C2orf15, CALM3, CASP5, CCR6, CD44, CENPP, CERS4, CHST10, CMPK1, COL1A1, COL3A1, COL5A1, COL5A2, COMMD2, CREG2, CSRNP2, CTNND1, DBT, DCTN6, DDX6, DNMT3A, ELP2, ENO4, ERBB3, FAM120AOS, FAXC, FGD6, FHIT, FNDC3B, FSCN1, FSD2, GALNT6, GARIN1A, GGA2, GJD2, GLRA3, GLUL, GTF2H5, GXYLT1, HAAO, HK2, HNF4A, HRAS, HYPK, IER5, IGF1R, IGFBP5, IKZF3, IL10RB, IL13RA1, JAG1, KAT7, KIAA0930, KLF5, KLK10, KRAS, LIMK1, LRAT, LRIT3, LRRC2, MACC1, MAP3K7, MAPK1, MAPK7, MDM2, MIER3, MMP13, MYCBP, MYO6, MYPN, NAPEPLD, NCKAP1, NFIC, NFYB, NPR1, NR2C2, NUBPL, NUDT3, OAS3, OR7D2, ORAI2, PAPPA, PDGFRA, PGLS, PHAX, PLEKHA1, PLEKHM3, PNPO, PPIL4, PPP2R5E, PRR23A, PRRC2B, PTGS2, RAB22A, RAB33B, RBM27, RER1, RPS19, RPS27, RREB1, RRP7A, RUNDC1, S100A11, SAMD8, SCN2B, SDC1, SECISBP2L, SERPINE1, SFT2D2, SGPL1, SKAP2, SLC25A16, SLC25A25, SLC25A33, SLC2A14, SLC30A9, SLC35F6, SMAD3, SPTLC2, STOX2, SYT7, TAF1D, TFPI, THAP1, TIMM8A, TNF, TRIM71, TTC38, TUBB2A, UBE2V2, UCK2, USP42, VOPP1, XIAP, YARS1, YWHAB, ZBTB44, ZC3HAV1L, ZNF264, ZNF277, ZNF429, ZNF440, ZNF573, ZNF607

Column: aging-10-101452-s002.xlsx-S3_pathway_miRNA_gene_interact-Unnamed_23
Caption: these, we designed a customized (final) qPCR panel with 375 miRNAs and spike in-controls (**Supplementary List S1**)
Genes (185): ACSL4, AGO4, AKIRIN1, ANKRD11, ANKRD12, AP1G1, APP, APPBP2, ARAP2, ARID1A, ARID1B, ARL5B, ATF7IP, ATXN1, ATXN1L, BCL2L11, BCL2L2-PABPN1, BEX3, BICD2, BTG2, BZW1, CADM1, CBLL2, CCNK, CCT2, CERK, CFTR, CHAC1, CHORDC1, CLIC4, CMTM6, CNEP1R1, COASY, COX10, CPS1, DAB2, DCAF12L2, DCUN1D1, DENND5B, DIDO1, DIPK1A, DNAJC28, DYNC2LI1, EIF2S3, EIF5A2, ELL2, ERCC8, EZH2, FAM217B, FGA, FGB, FGF2, FGG, FKBP14, FNDC3A, FZD6, GNG12, GOLGA7, GPR50, GRIK3, H3C2, HNRNPAB, HNRNPF, HOXA10, HSPA13, HSPE1-MOB4, IL20RB, INO80D, ITSN2, JCAD, JMY, KCNQ5, KPNA2, LCOR, LEFTY1, LIFR, LMNB2, LRRC1, LSM14A, LYSMD3, LZIC, MAML3, MAP3K4, MBNL1, MCL1, MET, MFSD6, MKLN1, MLANA, MLEC, MMS22L, MOB4, MORC3, MTOR, MYCN, MYO5A, NAA30, NACC1, NANOGNB, NDUFC2-KCTD14, NEURL1B, NFE2L2, NLN, NOTCH1, NR2F2, NR3C1, NT5C3A, NUS1, OXR1, PABIR2, PABPN1, PANK1, PCCB, PEX5L, PHF3, PLAG1, PLEKHA3, PLS1, POU2F1, PPIC, PPP2R2A, PPP6C, PTEN, PTP4A1, PURB, RAB39B, RAC1, RAP2C, RBM8A, RNF111, RORA, RPL7L1, RREB1, SAMD12, SEMA5A, SFXN4, SGPL1, SIX4, SKIC3, SLC35F5, SLC39A6, SLC46A3, SLC7A2, SMARCA5, SPAG1, SPATA2, STAMBP, STX16, TAOK1, TBX18, TEX9, TFAP4, TGFB1, TGFBR3, TMBIM6, TMED5, TMEM192, TMTC3, TNPO1, TOR1AIP2, TSC22D2, TSPAN6, TSPYL1, TTN, UBE2A, UBN2, USP25, WDCP, WNK1, WNT7A, WRN, YOD1, ZBTB20, ZBTB7A, ZC3H11A, ZCCHC2, ZFP36L2, ZFX, ZNF207, ZNF284, ZNF350, ZNF480, ZNF749, ZNF800, ZNF827

Column: aging-10-101452-s002.xlsx-S3_pathway_miRNA_gene_interact-Unnamed_26
Caption: these, we designed a customized (final) qPCR panel with 375 miRNAs and spike in-controls (**Supplementary List S1**)
Genes (210): ABCC1, ABHD17C, ABRACL, ACTB, ADAM17, ADD3, AGPS, AGTRAP, AKR1B10, ALDH3A1, ALG9, ALPG, ANGPT2, ANKRD28, AP1G1, APH1A, AQR, ARF6, ARL6IP5, BCLAF3, BNIP3, BRAF, BTG1, C11orf65, CBFB, CCDC43, CCDC80, CCDC85C, CCN2, CD28, CD44, CDH2, CDK4, CDK6, CDKN1A, CEP19, CFTR, CLINT1, CLSTN2, COL5A1, COXFA4, CPEB4, CRAMP1, CSRNP3, CTNNBIP1, CTNND1, CYP2C19, DDC, DDX17, DDX6, DEK, DENND10, DNAJC28, DTD1, DUSP6, E2F3, EGFR, EID2B, EIF4E, EPAS1, ERBB4, ERG, ESR1, ETS1, F11R, FAM3C, FLI1, FSCN1, FZD6, FZD7, GMFB, GOLM1, H2AC12, HBEGF, HDAC11, HDAC2, HLTF, HMGA2, HOXA9, IFNB1, IGF1R, IGFBP5, ILK, IMMP2L, IRS1, IRS2, ITGB8, IVNS1ABP, JADE1, JAG1, KIF21A, KLF4, KLF5, KREMEN1, KRT7, LMNB2, LYPLA2, MAP1LC3B, MAP2K4, MAP2K6, MAP3K11, MAP3K3, MAP4K2, MDM2, MEST, MIXL1, MMP1, MMP12, MMP14, MTMR14, MUC1, MUC19, MUC4, MYC, MYO5A, MYO6, MYRF, NANOG, NDRG2, NDUFS2, NEDD9, NFATC1, NIPSNAP1, NR1D2, NRAS, NUDT1, NUFIP2, NUP43, ODR4, ORC4, P4HA1, PADI1, PAK4, PANK1, PDGFD, PHACTR2, PIGF, PLAGL2, PNMA3, PODXL, POU5F1, PPM1D, PPP3CA, PRDM2, PRXL2C, PSAT1, PTP4A2, RAB3IP, RBM18, REL, ROBO2, ROCK1, RPS6KA3, RPS6KB1, RRAGC, RREB1, RTKN, SAMD5, SERINC5, SERPINE1, SESN2, SLC16A10, SLC16A5, SLC22A9, SLC26A2, SMAD3, SMAD4, SMAD5, SMIM17, SNTB1, SNX24, SOCS7, SOX11, SOX2, SOX9, SP1, SP7, SRGAP1, SRPX2, STAT1, SWAP70, TGFBI, TGFBR2, THSD7A, TIRAP, TMEM9B, TMOD3, TNFSF13, TNR, TPM3, TPRG1, TSPAN6, UBR7, UBXN2A, UNC5D, UTP15, VEGFA, VGLL4, WSB1, YES1, ZBTB25, ZFAND3, ZFYVE9, ZNF100, ZNF426, ZNF445, ZNF451, ZNF660, ZNF678, ZNF772

Column: aging-10-101452-s002.xlsx-S3_pathway_miRNA_gene_interact-Unnamed_29
Caption: these, we designed a customized (final) qPCR panel with 375 miRNAs and spike in-controls (**Supplementary List S1**)
Genes (1506): AAAS, AADAT, ABCB7, ABCC1, ABCC4, ABCC6, ABCF1, ABCF2, ABHD10, ABHD2, ABL2, ACBD5, ACOT8, ACOX1, ACP2, ACTB, ACTG1, ACTMAP, ACTN1, ACTN4, ACTR1A, ACTR2, ACTR3B, ACVR2A, ADAD2, ADGRL1, ADK, ADORA3, ADRA2B, ADSS2, AFF4, AFG2A, AFG3L2, AGER, AGK, AGO2, AGO4, AGPAT5, AGRN, AHCYL1, AHCYL2, AHNAK2, AIFM2, AIMP1, AK2, AKAP11, AKAP13, AKR1B10, AKT3, ALDH18A1, ALDH2, ALDH3B1, ALG2, ALG3, ALKAL2, AMER1, AMOT, AMOTL1, AMPD1, ANAPC13, ANAPC16, ANKLE2, ANKMY1, ANKRD13B, ANKRD17, ANKRD36, ANPEP, AP2A1, AP2B1, AP2M1, AP3D1, AP3M1, AP5Z1, APLNR, APP, AQP12B, ARCN1, ARG2, ARHGAP12, ARHGAP32, ARHGDIA, ARIH1, ARL10, ARL2, ARL2BP, ARL3, ARMC12, ARMCX2, ARPC5L, ASB6, ASCC1, ASCC3, ASGR2, ASH1L, ASNS, ASPH, ASPNAT, ASXL1, ASXL2, ATAD5, ATF7, ATG14, ATG9A, ATL2, ATOX1, ATP13A3, ATP5F1A, ATP5F1C, ATP5MC3, ATP5MK, ATP6V0E1, ATP6V1B2, ATP6V1E1, ATP8A2, ATXN2L, ATXN7L3, ATXN7L3B, AUP1, AURKB, AVL9, AXIN2, B3GNT2, B4GALT1, BAG4, BAG6, BAMBI, BAZ1B, BAZ2A, BCAS2, BCCIP, BCL11B, BCL2, BCL7A, BDNF, BEX3, BFAR, BHLHE40, BIRC5, BMI1, BMS1, BNC2, BPNT2, BRAT1, BRCA1, BSG, BSPRY, BTAF1, BTBD2, BTF3, BTG2, BTN3A3, BTRC, BYSL, BZW1, C11orf24, C17orf75, C1orf21, C1orf226, C1orf56, C2orf42, CA12, CA8, CAAP1, CABIN1, CACNA2D1, CACNB2, CACUL1, CADM1, CALR, CALU, CAMK2G, CAMKK2, CAMKV, CAMSAP1, CAMSAP3, CANX, CAPRIN1, CAPZA2, CARD10, CARD19, CARD8, CASK, CASKIN1, CBFA2T3, CBX2, CBX4, CBX6, CCDC59, CCDC80, CCDC83, CCDC88C, CCND1, CCND2, CCND3, CCNE1, CCNE2, CCNT1, CCNT2, CCPG1, CCT3, CCT6B, CCT8, CD180, CD274, CD2AP, CD44, CD55, CDADC1, CDC123, CDC14B, CDC20, CDC23, CDC25A, CDC27, CDC37, CDC37L1, CDC42SE2, CDC5L, CDCA4, CDCA8, CDIPT, CDK1, CDK17, CDK5RAP1, CDK6, CDK9, CDKN1A, CDKN2A, CDS2, CDV3, CENPF, CEP55, CEP63, CFAP45, CFL2, CHAC1, CHD3, CHEK1, CHERP, CHIC1, CHMP3, CHMP4B, CHORDC1, CHP1, CHPT1, CHUK, CIAO2B, CIB1, CKAP5, CLASP1, CLEC2D, CLIP2, CLIP4, CLNS1A, CLSPN, CLTC, CLUH, CMPK1, CMTM4, CNKSR3, CNN3, CNNM2, CNOT7, CNP, CNPY3, COA6, COA7, COL4A1, COL4A2, COMMD10, COMT, COP1, COPS5, COPS7B, COQ3, COXFA4, CPAP, CPEB2, CPEB3, CPNE1, CPNE8, CPSF7, CPT1A, CREB3L2, CREBL2, CREBRF, CREG1, CRHBP, CRIM1, CRK, CRKL, CSDE1, CSGALNACT1, CSHL1, CSNK1E, CTDSPL, CTSD, CUL2, CUL3, CUL4A, CXorf38, CYB561A3, CYB5R1, CYCS, CYLD, CYP26B1, CYP27B1, DAP3, DCAF13, DCAF17, DCAF7, DCTN5, DCUN1D5, DDHD2, DDN, DDX21, DDX31, DDX3X, DDX3Y, DDX41, DDX52, DDX54, DDX6, DECR1, DEMA1, DESI1, DHTKD1, DHX30, DHX35, DHX36, DHX37, DHX38, DHX8, DIABLO, DICER1, DIPK1A, DIXDC1, DKC1, DLC1, DLD, DLGAP3, DMAP1, DMD, DMPK, DMRT2, DMTF1, DNAAF5, DNAJA1, DNAJA2, DNAJA4, DNAJB1, DNAJB4, DNAJC1, DNAJC10, DNAJC15, DNAJC2, DNAJC9, DNTTIP2, DOCK11, DOCK5, DOCK9, DPP8, DSP, DTD1, DUSP14, DYNLL2, DYRK3, E2F3, E2F7, EARS2, ECHDC1, ECPAS, EDC3, EDC4, EEF1A1, EEF1G, EEF2, EEF2K, EFNB2, EFTUD2, EGFR, EGLN2, EIF1, EIF1AX, EIF2A, EIF2B2, EIF2B5, EIF3A, EIF3C, EIF3CL, EIF3E, EIF3F, EIF3H, EIF3K, EIF3M, EIF4B, EIF4E, EIF4G1, EIF4G3, EIF5, EIF5B, ELAC2, ELK4, ELOVL1, ELOVL5, ELP3, EMC6, EML4, EN2, ENPP4, ENTPD1, ENTPD6, ENTPD7, ENTREP3, ENY2, EOLA2, EPC1, EPHA2, EPM2AIP1, ERLIN2, ETFRF1, ETNK1, EXD2, EXT1, EZH1, F2, FAM168A, FAM229B, FAM89A, FASN, FASTKD1, FASTKD2, FASTKD4, FAT2, FAT3, FBXL18, FBXL20, FBXO3, FBXO41, FBXW11, FBXW7, FCF1, FDXR, FECH, FEM1C, FGF2, FGFR1, FGFR4, FKBP1A, FLCN, FLNA, FLOT2, FNBP1, FNDC3B, FNTA, FOXK1, FRYL, FSCN2, FTH1, FTL, FURIN, FYRD1, FZD6, FZD9, G3BP2, GABARAP, GABARAPL1, GABPA, GALNT1, GALNT3, GALNT7, GANAB, GATAD2A, GCC1, GEMIN4, GEMIN5, GFM1, GFPT1, GGA3, GLB1L3, GLP2R, GLRX, GLT8D1, GNAL, GNAT1, GNB1, GNB2, GNG12, GNL3L, GOLGA5, GOLGA7, GOLPH3L, GOLT1B, GOSR1, GOT2, GPAA1, GPAM, GPATCH4, GPATCH8, GPR157, GPR180, GPR27, GPR55, GPRC5A, GRAMD2B, GRB2, GRPEL2, GRWD1, GSG1, GSK3B, GSTM4, GSTT2B, GTF2H1, GTF3C1, GTF3C2, GTF3C3, GTF3C4, GTPBP1, GTPBP4, GTPBP8, H1-2, H2AC14, H2AX, H2BC12, H2BC21, H3-3B, H4C2, HACE1, HAPSTR1, HARS1, HARS2, HAUS3, HCFC2, HDGF, HDHD2, HDHD5, HEATR1, HEATR3, HELZ, HERC6, HEYL, HIGD1A, HM13, HMBOX1, HMGA1, HMGA2, HMGN1, HMOX1, HNRNPA1, HNRNPA1L2, HNRNPA2B1, HNRNPDL, HNRNPF, HNRNPL, HOXA10, HOXA3, HOXC8, HOXD13, HSD17B8, HSDL2, HSP90AA1, HSP90B1, HSPA1A, HSPA1B, HSPA4L, HSPA5, HSPA8, HSPA9, HSPBP1, HSPD1, HSPE1-MOB4, HSPH1, HTRA1, HTT, HYAL3, HYOU1, IARS1, IBTK, IDH3A, IDS, IER2, IER3IP1, IFNG, IFRD1, IFRD2, IFT74, IGF1R, IGF2R, IGSF1, IKZF4, IL36RN, ILRUN, IMPDH2, INF2, INO80D, INTS5, IPO11, IPO4, IPO5, IPO7, IPPK, IRAK1BP1, IRAK3, IRF4, IRS4, ITGA2, ITGB4, ITPR1, IVNS1ABP, IWS1, JAK2, JARID2, JUN, KANK1, KANSL3, KATNAL1, KCNC4, KCND3, KCNG3, KCNN4, KCNS2, KDM2A, KDR, KDSR, KIAA2013, KIDINS220, KIF14, KIF1B, KIF23, KIF2A, KIF2C, KIF3B, KIF5A, KIF5B, KIN, KLC2, KLF14, KLHDC10, KLHL15, KLHL34, KLHL40, KMT2A, KPNA1, KPNA2, KPNA3, KRAS, KRT33B, L1CAM, L2HGDH, LAMB1, LAMB3, LAMC1, LAMP2, LAMTOR1, LAMTOR2, LAMTOR3, LAMTOR4, LAMTOR5, LANCL1, LAPTM4B, LARP1, LARP4, LATS1, LIG4, LIMA1, LIN7C, LITAF, LMAN2L, LMF2, LMO7, LMTK3, LONP1, LONRF2, LRIF1, LRIG2, LRPPRC, LRRC57, LRRFIP2, LSG1, LSM10, LSM11, LSM5, LUC7L, LUC7L3, LURAP1L, LUZP1, LY6K, LYAR, LYPD2, LYPLA2, LYSET, MACF1, MAFK, MALSU1, MAP3K7, MAP4, MAP4K2, MAP7, MAPKAPK2, MARCHF6, MATCAP2, MBD4, MCFD2, MCL1, MCU, MDN1, MED11, MED12, MED13, MED24, MEGF8, MEPCE, MERTK, METAP2, MFN2, MGAT4A, MIB1, MICU2, MIGA1, MINK1, MIS12, MIX23, MKI67, MKX, MLF2, MLLT1, MLLT11, MLLT6, MLXIP, MMP25, MMS19, MOB3C, MOB4, MORF4L1, MOV10, MPDU1, MRC2, MRFAP1, MRM3, MRPL1, MRPL10, MRPL12, MRPL20, MRPL21, MRPL3, MRPL40, MRPS10, MRPS14, MRPS2, MRPS23, MRPS25, MRPS31, MRPS35, MRRF, MSANTD4, MSH2, MSL1, MSL3, MTFR1L, MTHFD1L, MTHFD2, MTHFR, MTMR3, MTMR4, MTNAP1, MTOR, MYB, MYC, MYO19, MYO5A, MYO5B, N4BP1, NAA10, NAA15, NAA25, NACA, NALF2, NAMPT, NAPG, NARF, NARS1, NARS2, NAV2, NCAPD2, NCAPG, NCKAP1, NCKAP5L, NCOR2, NDUFA9, NDUFAF4, NEGR1, NEMF, NEURL4, NFIC, NFKB1, NHLRC3, NIBAN2, NIN, NISCH, NLE1, NMD3, NNT, NOB1, NOC3L, NOC4L, NOL11, NOL4L, NOP10, NOP14, NOP53, NOTCH2, NPR3, NPRL3, NR1I2, NR2C2, NR6A1, NRP1, NRXN1, NSF, NSUN2, NT5C3A, NT5DC1, NT5DC2, NTHL1, NUCKS1, NUDT3, NUFIP2, NUP155, NUP160, NUP50, NUP98, NXPH2, OCRL, ODF2L, OGDH, OGT, OIP5, OMA1, ONECUT2, ORAI2, ORC4, OSBPL3, OSCAR, OSGEPL1, OTOL1, OTUB1, OTUD7B, OTULIN, OXNAD1, PA2G4, PABIR1, PABIR2, PABIR3, PABPC4, PACSIN3, PAFAH1B1, PAFAH1B2, PAG1, PAGR1, PAK1IP1, PAK2, PANK1, PANX1, PAPOLG, PAQR3, PCDHGB4, PCK2, PCMT1, PDCD1, PDCD4, PDCD6IP, PDE3B, PDE4D, PDF, PDHX, PDIA6, PDIK1L, PDK4, PDLIM5, PDPR, PDXK, PEDS1, PEDS1-UBE2V1, PELO, PEX12, PEX13, PEX14, PGD, PGLYRP1, PHC3, PHEX, PHF19, PHIP, PHKA1, PHKB, PHLDA2, PHLDB2, PHLPP2, PHYHIP, PI4K2B, PIK3R1, PIM1, PIP4K2B, PIP4P1, PISD, PLAG1, PLAUR, PLCXD2, PLD3, PLEC, PLEKHA1, PLEKHM2, PLEKHN1, PLK1, PLPBP, PLPP3, PLRG1, PLSCR4, PMS1, PNISR, PNN, PNP, PNPLA6, PNPO, PNRC2, POFUT1, POLB, POLDIP2, POLDIP3, POLE4, POLR1C, POLR2A, POLR3A, POM121C, PON2, POTEF, POU2AF1, PPA1, PPAN, PPIF, PPIG, PPIL1, PPIP5K2, PPM1A, PPM1D, PPP1R11, PPP2R1A, PPP2R1B, PPP2R5C, PPP4R3B, PPP6C, PPT1, PRDM4, PRELID3B, PRICKLE2, PRIM1, PRKAA1, PRKAB2, PRKAR1A, PRKAR2A, PRKCD, PRMT2IP, PRNP, PRPF8, PRPSAP1, PRR12, PRR3, PRRC2C, PRSS21, PSAT1, PSKH1, PSMB5, PSMC1, PSMC2, PSMD11, PSMD12, PSME3, PSME4, PSPH, PTCD3, PTGS2, PTPDC1, PTPN18, PTPN3, PTPRD, PTPRJ, PTPRT, PTRH1, PUM1, PURA, PVR, PYGB, QSOX2, RAB11FIP2, RAB12, RAB15, RAB1A, RAB1B, RAB21, RAB23, RAB30, RAB3IP, RAB40B, RAB9B, RABGGTB, RACGAP1, RAD23B, RAD51C, RAF1, RALGAPB, RAMAC, RAN, RANGAP1, RAP2C, RAPH1, RARB, RARS1, RASEF, RASSF2, RASSF5, RBBP6, RBM15B, RBM28, RBM6, RBMS1, RBMS3, RBPJ, RCAN3, RCC1L, RCL1, RCOR1, RECK, REL, RELT, REXO1, RFK, RFT1, RHOF, RHOT1, RHOV, RIC1, RICTOR, RIDA, RIF1, RIMS3, RIOK3, RIOX2, RMDN1, RNASEL, RNF111, RNF138, RNF144B, RNF149, RNF168, RNF217, RNF38, RNH1, RNMT, RNPS1, ROGDI, RP1L1, RPH3AL, RPL10, RPL10L, RPL12, RPL13, RPL14, RPL21, RPL27A, RPL3, RPL30, RPL31, RPL36, RPL4, RPL5, RPL6, RPL9, RPLP0, RPLP1, RPRD1B, RPRD2, RPS12, RPS17, RPS2, RPS24, RPS25, RPS27, RPS3, RPS3A, RPS5, RPS6, RPS6KA3, RPS6KB1, RPSA, RRP12, RRP15, RRP36, RRP9, RS1, RSL1D1, RTN4, RUBCN, RUNDC3B, RUNX1T1, S100A14, SACM1L, SALL1, SART1, SAV1, SBF1, SBNO1, SCAF4, SCAMP3, SCAMP4, SCAMP5, SDHAF2, SEC11A, SEC24A, SEC24B, SEC61A1, SEC61A2, SEH1L, SELENOI, SEMA4C, SENP6, SERBP1, SERINC5, SERPINB5, SERPINE2, SESTD1, SETD1B, SETD5, SF3A3, SF3B3, SFXN1, SGK3, SGTA, SH3BP4, SHOC2, SIDT2, SIK1, SIPA1L2, SIRT4, SKAP2, SKI, SLC11A2, SLC12A2, SLC16A3, SLC19A1, SLC1A5, SLC25A12, SLC25A22, SLC25A29, SLC25A32, SLC25A38, SLC25A39, SLC25A6, SLC27A4, SLC29A1, SLC2A3, SLC30A1, SLC35A1, SLC35A4, SLC35B2, SLC35B3, SLC35E2B, SLC38A1, SLC38A2, SLC38A5, SLC39A10, SLC39A14, SLC39A9, SLC3A2, SLC4A1AP, SLC4A2, SLC6A4, SLC7A1, SLC7A5, SLC9A1, SLC9A2, SLC9A6, SLCO3A1, SLFN13, SLIRP, SMAD1, SMAD3, SMAD5, SMAD7, SMARCA4, SMDT1, SMPD4, SMURF1, SMURF2, SND1, SNRPA1, SNRPB2, SNRPC, SNTB2, SNX11, SNX12, SNX15, SNX16, SNX6, SOCS2, SOCS5, SON, SOWAHC, SOX5, SOX6, SP1, SPATA2, SPCS3, SPEN, SPOUT1, SPRED1, SPRYD3, SPTBN2, SPTLC1, SQSTM1, SREK1, SRP19, SRP68, SRP72, SRPK1, SRPRA, SRPRB, SRSF1, SSRP1, SSU72, STAU1, STEAP3, STIP1, STK33, STK38, STRADB, STRAP, STT3B, STX17, STX4, STXBP3, SUCLA2, SUN1, SUPT16H, SUPT5H, SYF2, SYNJ1, SYNRG, SYPL1, SYT11, SZRD1, TACO1, TADA2B, TAF13, TAF15, TAOK1, TARBP2, TASOR, TASP1, TBC1D14, TBC1D20, TBCCD1, TBL1XR1, TBL3, TBP, TBPL1, TCF3, TCFL5, TCP1, TDRD3, TECPR2, TELO2, TEP1, TERF2IP, TES, TET3, TEX15, TFAP2A, TFAP4, TFB1M, TFPI, TFRC, TGFBI, TGFBR3, TGOLN2, THAP7, THEM4, THRAP3, TIA1, TIGD3, TIMM10B, TIMM13, TIMM17A, TIMP3, TKTL1, TLE4, TLK1, TLL1, TM4SF1, TM7SF3, TM9SF2, TMBIM6, TMCC1, TMED1, TMED7, TMEM100, TMEM109, TMEM126A, TMEM135, TMEM138, TMEM154, TMEM161B, TMEM168, TMEM245, TMEM255A, TMEM41A, TMEM43, TMEM69, TMEM87A, TMTC3, TNFAIP2, TNFRSF10A, TNFRSF12A, TNFSF9, TNK1, TNPO1, TNPO3, TNRC6B, TOB2, TOMM34, TOR1A, TOR4A, TOX4, TP53, TPBG, TPI1, TPM2, TPM3, TPPP3, TPT1, TRAF4, TRAK1, TRAM1, TRAP1, TRIM32, TRIM35, TRIM4, TRIM44, TRMT1, TRMT10C, TRMT9B, TRUB2, TSC22D2, TSPAN3, TSR1, TTC1, TTC17, TTF2, TTLL12, TTLL5, TUBA1A, TUBA1C, TUBB, TUBB2A, TUBB3, TUBB4B, TUBGCP2, TXLNG, TXN2, TXNL1, U2SURP, UBE2C, UBE2H, UBE2Q1, UBE2Q2, UBE2S, UBE2V1, UBE2Z, UBE3C, UBE4A, UBFD1, UBN2, UBR3, UBXN2B, UFC1, UFSP2, UGDH, UGP2, UGT2B4, UGT8, ULK1, UNG, UQCC3, USP15, USP3, USP31, USP42, USP48, USP53, USP7, USP8, USP9X, UTP14A, UTP15, UTP20, UTP23, UTP25, UTP3, UTP4, UXT, VAMP8, VASN, VAV2, VCL, VEGFA, VEZT, VIM, VKORC1, VMA21, VMP1, VPS26C, VPS33B, VPS45, VPS4A, VSIR, VTI1B, WARS1, WBP11, WDR18, WDR3, WDR43, WDR5B, WDR75, WEE1, WIPF1, WIPI2, WNK3, WNT3A, WNT4, WNT5A, WT1, XKR7, XKR8, XPNPEP3, XPO1, XPO4, XPO6, XPO7, XPOT, XTBD1, XYLT1, YAP1, YARS2, YBX1, YBX3, YIF1B, YIPF2, YIPF4, YIPF6, YRDC, YTHDC1, YWHAH, YWHAQ, ZBTB10, ZBTB16, ZBTB2, ZBTB33, ZBTB34, ZBTB5, ZC3H11A, ZCCHC3, ZDHHC16, ZEB2, ZFHX3, ZFHX4, ZFP28, ZFPL1, ZMAT3, ZNF207, ZNF267, ZNF275, ZNF280C, ZNF367, ZNF384, ZNF391, ZNF449, ZNF460, ZNF559, ZNF585B, ZNF598, ZNF620, ZNF622, ZNF638, ZNF644, ZNF691, ZNF704, ZNF791, ZNF827, ZNF91, ZNRD2, ZNRF1, ZNRF2, ZNRF3, ZRANB1, ZRANB2, ZYX, ZZEF1
